Gene lists read by software from the paper's tables and supplementary files (Rummagene). Names were converted to human gene symbols, whatever the organism studied; row order is not kept.

Genes (23): BRAF, CTNNB1, EGFR, EIF1AX, ERBB4, FBXW7, GNA11, GRIN2A, KIT, KRAS, MAP2K1, MET, NRAS, PIK3CA, PLCB4, PPP6C, PREX2, PTEN, RAC1, RET, ROS1, SF3B1, TP53
Column: 41698_2024_Article_567.nxml-Table_3-Patient_ID

Genes (14): ABL1, ARID2, BRAF, ERBB4, GNA11, GRIN2A, KIT, MAP2K1, MET, PPP6C, RET, ROS1, SF3B1, TP53
Column: 41698_2024_567_MOESM1_ESM.pdf-15-Unnamed_1

Genes (6): BRAF, CDK4, EGFR, PIK3CA, PTEN, TP53
Column: 41698_2024_567_MOESM1_ESM.pdf-17-Gene

Genes (6): ADAMTS18, BRAF, FBXW7, PREX2, PTEN, TP53
Column: 41698_2024_567_MOESM1_ESM.pdf-18-Unnamed_0

Genes (5): ATM, BRAF, ERBB4, MAP2K1, TP53
Column: 41698_2024_567_MOESM1_ESM.pdf-19-Unnamed_0

Genes (10): BRAF, FBXW7, GNA11, GNAQ, MAP2K1, NRAS, PIK3CA, RAC1, TERT, TP53
Column: 41698_2024_567_MOESM1_ESM.pdf-20-Gene

Genes (7): BRAF, KRAS, PTEN, RET, RPP30, TTC5, VOPP1
Column: 41698_2024_567_MOESM1_ESM.pdf-21-Unnamed_0

Paper: PMC10978909
